Paper: PMC11089038
Gene lists read by software from the paper's tables and supplementary files (Rummagene). Names were converted to human gene symbols, whatever the organism studied; row order is not kept.

Column: 41598_2024_61544_MOESM1_ESM.docx-1-Unnamed_0
Genes (20): ABCG2 ALB APOB CYP2B6 CYP2C19 CYP2C9 CYP2E1 CYP3A4 GAPDH HNF4A KRT19 KRT7 KRT8 LDLR LGR5 NR1H4 NR1I2 PPARA SLC10A1 SREBF1
